Paper: PMC11621455
Source: Rummagene, which extracts columns of genes from supplementary tables. Genes are given as human symbols even where the study used another organism, and not in the table's order.

Column: 41540_2024_469_MOESM2_ESM.xlsx-Extended_GRN-Target_node
Genes (117): CDK6, NEDD9, CHEK2, SKIL, EGR1, DDB1, ERG, IL6, IRAK1, PMAIP1, ADAM19, CDK2, PTPA, PTEN, BAD, PCK2, FOXO3, GFAP, HMGCR, CSNK1A1, HMGCS1, TNFRSF1A, HES1, IGF1R, NFKBIA, UVRAG, CXCR1, ATF4, PDK1, MYB, SREBF1, FAS, CHEK1, TNFAIP3, CXCL8, ZHX2, BTG1, NR4A1, MCTS1, SNAI2, LMO2, MAPK8, TFAM, EP300, PML, TGFB1, BBC3, IL4, CD24, TFEB, GADD45B, DAG1, SOX4, AKAP12, AKT1, BAX, SREBF2, G6PC1, BCL2, TCEAL1, HDAC5, SHH, SCUBE1, GATA1, JUNB, CEBPA, CITED2, NANOG, NRF1, SIRT1, ELK3, NET1, FASLG, MAP2K7, KLF8, SOX2, IL1B, XIAP, PARD6A, SGK1, HSPG2, FLT3, ULK1, ARC, FADD, MDM2, FOS, DIABLO, GATA3, IGFBP3, ATP7A, PPARG, SPI1, JAK2, LDLR, SOD1, RAC1, MT-CO2, GATA2, CCND1, ROS1, PFN1, PIM1, IGF1, GADD45A, MYC, HIF1A, IL1R1, IL10, TNF, RPS6KB1, EGR3, IL10RA, PRRT2, CCL2, GLI1, TGFBR1
